Paper: PMC5122348
Gene lists read by software from the paper's tables and supplementary files (Rummagene). Names were converted to human gene symbols, whatever the organism studied; row order is not kept.

Column: oncotarget-07-37773.nxml--GENE
Caption: the following cycling conditions: 95°C for 2 min, and 40 cycles of 95°C for **1**  Primers of Q-PCRTLR2TLR3TLR4TLR7TLR9HIF-1αVEGFβ-actinp65
Genes (6): TLR2, TLR3, TLR4, TLR7, TLR9, VEGFA
